Gene lists read by software from the paper's tables and supplementary files (Rummagene). Names were converted to human gene symbols, whatever the organism studied; row order is not kept.

Genes (30): TAP1, MYL4, SBDS, DYSF, HBG2, PSMD8, DCTN1, PRKAR1B, HBG1, PRKACB, TAPBP, TMCC2, HLA-A, HLA-B, DCTN3, EPB41L2, ABCG2, SPTLC2, EZR, SPTLC1, MYH10, TAP2, PSMB8, MTHFD1, FKBP3, B2M, ADD3, PSMB9, EPHX1, MVP
Column: pone.0085504.pdf-5-Gene

Genes (32): ICAM4, AK1, CR1, USP5, HSP90AA1, COPS2, PFKL, PDZK1IP1, ST13, DDI2, HBB, CRLF3, PRDX2, UBA1, CAT, HBD, HSPB1, COPS5, LMAN2, TUBA1B, HBA1, TSN, TUBB4B, ABHD14B, WIPI2, GCLM, PRPSAP2, PRDX1, STIP1, XPO7, ALDH1A1, LIME1
Column: pone.0085504.pdf-6-Gene

Paper: PMC3891812
